Paper: PMC10623707
Gene lists read by software from the paper's tables and supplementary files (Rummagene). Names were converted to human gene symbols, whatever the organism studied; row order is not kept.

Column: 13148_2023_1590_MOESM5_ESM.xlsx-S5A_EW-GE_MR-Unnamed_1
Caption: \usepackage{amsfonts} \usepackage{amssymb} \usepackage{amsbsy} \usepackage{mathrsfs} \usepackage{upgreek} \setlength{\oddsidemargin}{-69pt} \begin{document}$$p = 0.001$$\end{document}p=0.001 are reported [see Additional file **5**]  Additional file 5. Table S5A: EW-GE MR. Methylation markers affecting expression of a nearby gene, Table S5B: GE MR. Gene expression causally affecting facial aging in three tissues: whole blood, skin exposed to sun and skin not exposed to sun
Genes (108): ADCY4, ALKAL2, AMIGO1, ANO8, ARHGEF25, ARTN, ATP11A, ATXN1, AUTS2, BCL2L1, BGLAP, BNC2, BTBD1, C1orf216, C8orf82, CELF1, CERS2, CIROZ, CMSS1, CNFN, COQ3, COX4I2, COX7A1, CPN1, CRELD2, DLL1, DLX5, DNAI2, DZIP1, EIF5A2, EXT1, FAM53A, FARSA, FKBP2, GFI1, GLI4, GPX1, HID1, HNRNPAB, HSPA4, HTR2A, IHO1, IPO7, IRF4, KANK1, LCTL, LMX1B, LOXL1, LTAP1, MACROD1, MDM4, MED1, MFSD2B, MLH3, MLLT10, MSRA, MYPOP, NDRG4, NDUFS6, NFATC4, NGEF, NOM1, NOP14, NRXN2, OXR1, P4HA2, PAQR6, PARK7, PDLIM4, PGAP3, PIWIL2, PLA2G1B, PPP1R16A, PSMA4, PSMA5, RAB11FIP3, RAB8A, RALB, RERE, REST, RFTN2, RNF39, RPRD2, SARDH, SEC23B, SH3PXD2A, SLC10A4, SLC33A2, SLC39A1, SMG1, SP6, SPG7, STEAP2, TCEA2, TGFB3, THBS2, TMED10, TMEM204, TMEM39A, TMEM97, TOP1MT, TPM3, TRIOBP, UQCC1, XPO7, YLPM1, ZFP41, ZFTA

Column: 13148_2023_1590_MOESM5_ESM.xlsx-S5B_GE_MR-Table_S5B_GE_MR_Gene_expression_causally_affecting_facial_aging_in_three_tissues_whole_blood_skin_exposed_to_sun_and_skin_not_exposed_to_sun
Genes (42): ALG12, CCDC82, CHCHD6, CRELD2, DMAC2, EFEMP1, ERBB2, EXOC2, FCGRT, IKZF3, IREB2, IRF4, KBTBD2, KLHDC8B, LOX, MADD, MIER1, MLH3, MRPL12, NDUFV2, NEK9, NUCB2, OCIAD1, PCMTD1, PKP1, PPP1R11, PSMA4, PSMC3, PTPRJ, RERE, RPS11, SMG1, SRPK2, STING1, TCTA, TMEM258, TOMM20, USP34, ZBED4, ZBTB7B, ZNF500, ZNG1A

Column: 13148_2023_1590_MOESM1_ESM.xlsx-S1A_CpGs_causal_to_facial_aging-Unnamed_1
Caption: run on each CpG (exposure) - GWAS (outcome) pair. For the outcomes, facial aging (ukb-b-2**1**)  Additional file 1. Table S1A: Methylation markers causal to facial aging annotated with nearby genes, Table S1B: CpG sites with protein annotations
Genes (542): AARS1, ABHD16B, ABT1, ACSF3, ACSL6, ADAM15, ADAMTS7, AGBL2, AGPAT4, AGXT, AKAP12, AKAP13, AKR1A1, AKT3, ALDH1L2, ALG12, ALKAL2, AMIGO1, ANKIB1, ANKRD11, ANKRD26, ANKS3, ANTXR2, AP4B1, ARAP2, ARFGEF3, ARHGAP39, ARID4B, ASIC4, ASIP, ASPSCR1, ATG7, ATL3, ATP11A, ATP11B, ATP6V0D2, ATP6V1G2, B3GAT1, B3GNT8, BCKDHA, BCL2, BGLAP, BHLHE22, BIN1, BNC1, BNC2, BPIFB4, BRD1, BUB3, C12orf60, C1orf54, C2orf42, C3orf22, C6orf15, CADM1, CALCOCO1, CALD1, CALN1, CAMK1D, CBFA2T3, CBR3, CBX4, CBX8, CCDC112, CCDC15, CCDC33, CCDC71, CCDC91, CCER1, CCND1, CCT3, CD59, CD84, CDC42SE2, CDH15, CDH2, CDK10, CDYL, CELF1, CENPV, CFAP100, CFAP300, CFAP65, CFB, CFL1, CHCHD6, CHMP1A, CHMP7, CHRNA3, CHST15, CIROZ, CMSS1, CNFN, CNOT1, COA8, COL1A1, COL8A1, COQ3, COX4I2, CPNE7, CRELD2, CSDC2, CSF3, CSK, CTBP2, CTSW, CUX1, CWH43, CYP11A1, CYP1A2, DAG1, DAND5, DCLRE1B, DDB2, DDX19A, DDX39B, DIXDC1, DLAT, DMWD, DNM3, DNMT3A, DOCK3, DOCK6, DOCK8, DOP1B, DPEP1, DSTYK, DTD1, DZIP1, E2F6, EDEM2, EFEMP1, EHMT2, EIF3E, ELN, EML4, EN1, EN2, ERBB2, ERCC5, ERGIC3, ERI1, ERI3, ERICH1, ERRFI1, EXOC2, FADS1, FADS2, FAM167A, FAM184B, FAM53A, FANCA, FARSA, FASTKD4, FBRSL1, FBXL16, FBXL20, FCF1, FCGRT, FERMT3, FGF5, FIBP, FLOT1, FLT3LG, FNIP1, FOSL1, FOXD2, FOXE3, FOXH1, FOXO6, FOXP1, FRYL, GABPB2, GMDS, GMPPA, GNA12, GPC1, GPIHBP1, GPR137, GPT, GPX6, GREB1, GRIK4, GRK6, GRP, GSDMA, GSDMB, GTF2IRD1, GTPBP3, H4C16, HDAC4, HDGFL1, HEY2, HIVEP3, HLA-A, HLA-B, HLA-DQA1, HLA-F, HS6ST3, HYKK, ID1, IHH, IHO1, IKZF3, IL20RB, IL34, IMMP2L, IMPG2, IRAG1, IREB2, IRF4, ITCH, ITGA1, ITGB6, ITM2B, ITPRIP, JARID2, JDP2, KANK1, KCNE4, KCTD2, KDM4A, KIF18B, KITLG, KLF13, KLF15, KLHL21, KLHL6, LAD1, LBH, LCORL, LEKR1, LHX8, LIMK1, LIMS2, LMAN1L, LMLN, LMX1B, LOX, LOXL1, LPCAT1, LRRC14, LRRC3C, LRRC45, LRRD1, LTA, LTBP2, LY6H, MAB21L4, MACROD1, MAGOH, MAP3K1, MARK3, MBNL1, MC1R, MDM4, MED20, MED24, MED27, MEGF8, MEI1, MESP2, MICB, MIER3, MKLN1, MLH3, MLLT10, MLLT11, MMP2, MOCS2, MORN1, MROH9, MRPL34, MSRA, MSX1, MUC8, MYBPHL, MYDGF, MYRF, NAP1L4, NAT2, NCOA7, NCOR1, NCR3, NDRG4, NDUFS4, NEIL2, NEK9, NEUROD2, NFATC1, NFIC, NFKBIL1, NGEF, NINL, NOD1, NOTCH4, NPAS1, NR2F1, NR4A2, NR6A1, NRXN2, NUP160, NUP210L, OR2B2, OR2I1, OR8K1, ORMDL3, OSMR, P4HA2, PACS1, PACSIN3, PAX3, PCBP1, PCDHAC2, PCDHB1, PCMTD1, PDE10A, PDE2A, PDE8A, PDLIM4, PDX1, PGAP3, PGF, PHF20, PHYHIP, PICALM, PIGL, PIK3C2B, PIK3CA, PIM3, PKP1, PLK2, PLPP3, PLXNA1, PMM1, PNISR, POLR3H, POM121L12, POMC, PPARA, PPL, PPP1CB, PPP1R10, PPP1R16A, PPP2R1B, PPP4R2, PRDM6, PRDX1, PREP, PRKACB, PRKN, PRMT1, PRMT6, PROX2, PRRT1, PRSS35, PRSS55, PSKH2, PSMD3, PSORS1C1, PTPN4, PTPRF, PTPRJ, PTPRN2, PUS7, PYGB, QTMAN, RAB3IL1, RAB8B, RAD52, RALB, RALBP1, RAMP1, RAMP3, RAPGEF2, RAPGEF6, RAPSN, RASGRF2, RBFOX1, RCN3, RECQL4, REEP3, REM1, RERE, REST, REV3L, RFX7, RHPN1, RIN1, RMI1, RND3, RNF39, ROR1, RPIA, RPRD2, RPS15A, RPS6KL1, RRH, RSPO2, RSRC1, RUNX2, SACK1C, SALL1, SBF2, SCRN2, SDC1, SDHD, SEC23B, SEMA4B, SEMA4D, SEMA6C, SENP7, SETD9, SIM2, SKI, SKOR2, SLC10A4, SLC22A12, SLC22A4, SLC22A5, SLC23A3, SLC24A3, SLC25A13, SLC25A17, SLC27A3, SLC35D1, SLC35G2, SLC37A3, SLC44A4, SLC44A5, SLC5A11, SLC66A2, SLC6A3, SLC6A9, SMAD6, SMG5, SMIM22, SNAI2, SND1, SNU13, SOX11, SP6, SP9, SPATA13, SPATA18, SPATA19, SPATA33, SPEG, SPG7, SPIRE2, SPRED1, SPTBN2, SRFBP1, SRPK2, SSC5D, STAC2, STAG1, STARD3, STC2, STIP1, SUPT3H, SYCE2, TAF1B, TANK, TBC1D21, TEF, TESC, TESK2, TFAP2B, THAP3, THBS2, TIA1, TLCD5, TMCC2, TMED10, TMEM145, TMEM258, TMEM273, TMEM45A, TMEM91, TMPRSS12, TMTC1, TNFAIP8, TNRC6A, TNRC6B, TOM1, TPM1, TPM3, TRIM31, TRIM39-RPP21, TRPC4AP, TRPS1, TSACC, TSBP1, TSNARE1, TTC19, TXN2, TXNRD3, TYW3, UBE2F, UBE2L5, UBN1, UBTF, UGGT2, UQCC1, USH1C, USP19, USP4, VPS9D1, VSTM4, WASHC4, WDR33, WDR87, WHR1, WNT6, WWP2, YAP1, YLPM1, ZBED4, ZBTB20, ZC3H4, ZC3H7B, ZCCHC14, ZFHX3, ZFP41, ZHX2, ZKSCAN8, ZMIZ1, ZMYND12, ZNF12, ZNF282, ZNF311, ZNF500, ZNF516, ZNF573, ZNF652, ZNF696, ZNF710, ZP3, ZPBP2, ZSCAN9, ZSWIM5

Column: 13148_2023_1590_MOESM1_ESM.xlsx-S1A_CpGs_causal_to_facial_aging-Unnamed_9
Genes (592): AARS1, ABHD16B, ABT1, ACSF3, ACSL6, ADAMTS7, ADM, AGPAT4, AGXT, AKAP12, AKAP13, AKT3, ALG12, ALKAL2, AMIGO1, AMT, ANKDD1A, ANKRD11, ANKS3, ANO1, ANO8, ANTXR2, AP2S1, ARFGEF3, ARHGAP39, ARHGEF12, ARIH2, ARL15, ARTN, ASIC4, ASIP, ASPSCR1, ATG7, ATL1, ATL3, ATP11A, ATP11B, ATP6V0D2, ATP8B2, B3GAT1, B3GNT8, B9D2, BBX, BCKDHA, BCL2, BCL2L15, BGLAP, BHLHE22, BIN1, BLK, BNC1, BNC2, BPIFB4, BRD1, BTBD1, BUB3, C12orf60, C12orf75, C20orf173, C2orf42, C3orf22, C8orf82, CADM1, CALCOCO1, CALD1, CALN1, CAMK1D, CBFA2T3, CBX4, CBX8, CCDC112, CCDC12, CCDC15, CCDC163, CCDC30, CCDC33, CCDC71, CCDC85B, CCDC91, CCER1, CCHCR1, CD59, CD84, CDK12, CDYL, CELF1, CENPV, CFAP100, CFAP144, CFAP300, CFAP65, CHCHD6, CHMP4B, CHMP7, CHRNA3, CHST15, CIAO3, CIART, CIC, CIROZ, CLIC1, CLYBL, CMSS1, CNFN, CNTN2, COL8A1, COQ3, COX4I2, COX7A2L, CPNE7, CPT1C, CRELD2, CSDC2, CSF3, CSK, CTBP2, CTNND1, CTSW, CUX1, CWH43, CYP11A1, CYP1A1, CYP1A2, CYP7B1, CZIB, DAG1, DBNDD1, DCAF16, DDAH2, DDB2, DDR1, DDX39B, DIP2C, DIXDC1, DMAC2, DNAAF8, DNAJC11, DNM3, DNMT3A, DOCK6, DOP1B, DPEP1, DRC4, DSTYK, DTD1, DTHD1, DZIP1, EFEMP1, EFNA4, EIF3D, EIF3E, ELN, EML4, EN1, EN2, ERBB2, ERCC5, ERI1, ERI3, ERICH1, ERO1A, ESPNL, EXOC2, EZR, F12, FADS1, FAM180B, FAM184B, FARSA, FBRSL1, FCGRT, FGF5, FIBP, FILIP1L, FKBP2, FLOT1, FN1, FOXD2, FOXE3, FOXH1, FOXO6, FOXP1, GALNT2, GALNT9, GATAD2B, GCDH, GDF5, GGPS1, GLI4, GLMP, GMDS, GNA12, GNL1, GPC1, GPIHBP1, GPSM3, GPT, GPX1, GREB1, GRIK4, GRK6, GRP, GRWD1, GSDMA, GSDMB, GTF2IRD1, GTPBP3, H4C16, HDAC4, HDGFL1, HEPACAM, HEY2, HID1, HIVEP3, HLA-DMA, HLA-F, HM13, HMGN4, HMGXB4, HRH1, HS6ST3, HSD17B12, HSD17B13, IER3IP1, IHH, IHO1, IL34, IMMP2L, IRAG1, IRAK1BP1, IREB2, IRF1, IRF4, ITM2B, ITPRIP, JARID2, JDP2, KANK1, KCNE4, KCNG2, KCTD2, KDM4A, KIF18B, KLC2, KLF13, KLF15, KLHDC8B, KLHL21, KLHL6, LAD1, LAMB2, LBH, LCORL, LHX8, LIMK1, LIMS2, LMX1B, LOX, LOXL1, LRRC14, LRRC24, LRRC3C, LRRC45, LRRC46, LRRD1, LTA, LTB, LTBP2, LY6H, LYSMD1, MAB21L4, MACROD1, MAP3K1, MARK3, MBNL1, MCHR1, MDC1, MDM4, MED1, MED20, MED24, MED27, MEGF10, MEGF8, MESP2, MFSD12, MGMT, MGRN1, MKLN1, MLH3, MLLT10, MMACHC, MMP2, MOCS2, MORN1, MPIG6B, MROH9, MRTFA, MSRA, MSX1, MUC8, MUS81, MYADML2, MYDGF, MYEOV, MYH7B, MYO1G, MYRF, NABP2, NAT2, NCOR1, NDRG4, NEFL, NEIL2, NEK9, NFATC1, NFIC, NGEF, NINL, NKAPD1, NOD1, NOP2, NOTCH4, NR1H3, NR2F1, NR4A2, NR5A1, NRXN2, OBSCN, OR10AG1, OR2I1, OR4A16, OR5B17, ORMDL3, OSMR, OTUB1, P4HA2, PAQR6, PAX3, PBX2, PC, PCBP4, PCDHB1, PCMTD1, PDE10A, PDE2A, PDE8A, PDLIM4, PDX1, PGAP3, PGF, PGGT1B, PHLDA2, PHYHIP, PIGC, PIK3C2B, PIK3CA, PKNOX2, PKP1, PLA2R1, PLK2, PLVAP, PLXNA1, PMF1, PMM1, POLR1H, POM121L12, POMC, POMZP3, POU5F1, PPARA, PPCS, PPL, PPP1CB, PPP1R16A, PPP1R18, PPP1R1B, PPP1R3B, PPP2R1B, PPP4R2, PRDM6, PRDX1, PRDX5, PREP, PRKACB, PRKN, PRMT6, PROX2, PRR19, PRRT1, PRSS16, PRSS35, PRSS55, PSKH2, PSMA4, PSMA5, PSORS1C1, PTPN4, PTPRF, PTPRJ, PTPRN2, PUS7, PXDNL, PYGB, QTMAN, RAB3IL1, RAB8B, RAD52, RALB, RALBP1, RAMP3, RAPGEF2, RAPSN, RASGRF2, RASSF5, RB1, RBFOX1, RBM14-RBM4, RCN3, RERE, RIN1, RND3, RNF39, ROBO4, ROR1, RPIA, RPP21, RPRD2, RPS11, RPS6KL1, RRH, RSPH6A, RSPO2, RUNX2, SACK1C, SALL1, SCAND3, SDC1, SEC23B, SEMA4B, SEMA4C, SEMA4D, SEMA6C, SENP7, SETD9, SGCA, SGPP2, SHOX2, SIM2, SKI, SKIDA1, SKOR2, SLC10A4, SLC22A12, SLC22A5, SLC23A3, SLC24A3, SLC25A13, SLC28A3, SLC33A2, SLC35D1, SLC35G2, SLC37A3, SLC39A1, SLC44A4, SLC44A5, SLC5A11, SLC66A2, SLC6A3, SLC6A9, SLIT1, SMAD6, SMG1, SMIM22, SNAI2, SND1, SNU13, SOX11, SP6, SP9, SPAG4, SPATA13, SPATA18, SPATA19, SPATA2L, SPATA33, SPEG, SPG7, SPI1, SPIRE2, SPRED1, SRPK2, SSC5D, STAG1, STARD3, STC2, SUPT3H, SYCE2, SYPL2, TAF1B, TANK, TBC1D21, TCAP, TCF25, TEF, TESC, TESK2, TEX9, TFAP2B, THAP3, THBS2, TIMCC, TLCD5, TMCC2, TMED10, TMEM129, TMEM45A, TMT1A, TMTC1, TNFAIP8, TNRC6A, TNRC6B, TNXB, TOB2, TP53INP2, TPM1, TPM3, TRAF3IP2, TRIM10, TRIM15, TRIM31, TRIM39-RPP21, TRPC4AP, TRPS1, TSBP1, TSNARE1, TUBB, TXNRD3, UBE2F, UBTF, UGGT2, UQCC1, USH1C, VARS1, VARS2, VGLL4, VPS9D1, VSTM4, VWA7, WDR33, WDR87, WHR1, WNT10A, WNT6, WWP2, XRCC5, YAP1, YLPM1, ZBED4, ZBTB20, ZC2HC1C, ZC3H4, ZCCHC14, ZFHX3, ZFP30, ZFP41, ZFTRAF1, ZHX2, ZIK1, ZMIZ1, ZNF154, ZNF219, ZNF256, ZNF274, ZNF282, ZNF311, ZNF316, ZNF391, ZNF474, ZNF500, ZNF516, ZNF549, ZNF551, ZNF573, ZNF696, ZNF710, ZNF732, ZNF814, ZPBP2, ZSCAN18, ZSWIM5, ZSWIM7

Column: 13148_2023_1590_MOESM1_ESM.xlsx-S1B_Protein_annotations_for_cau-Unnamed_2
Genes (104): ACSL6, AGXT, AKT3, ARHGAP39, ARHGEF12, ATG7, B3GNT8, BCKDHA, BCL2L15, BRD1, C2orf42, CALN1, CCDC163, CENPV, CFAP65, CHST15, CIC, CNFN, CTSW, DCAF16, DMAC2, DNMT3A, DOP1B, DZIP1, EN2, EXOC2, FADS1, FARSA, FGF5, GATAD2B, GDF5, GLI4, GPC1, GPSM3, GREB1, GRK6, GSDMB, HIVEP3, HMGN4, IHO1, IRF1, ITPRIP, JARID2, KLHL21, LHX8, LOX, LOXL1, LTA, MAB21L4, MBNL1, MED24, MED27, MEGF8, MESP2, MKLN1, MPIG6B, MUC8, MUS81, NKAPD1, NRXN2, OR2I1, OR5B17, ORMDL3, OTUB1, PDLIM4, PGAP3, PLK2, PLVAP, POM121L12, POU5F1, PRR19, PRRT1, PSKH2, PTPRJ, RASGRF2, RB1, RPRD2, SHOX2, SLC10A4, SLC35D1, SLC39A1, SLC5A11, SMAD6, SPATA33, SPEG, SPG7, SRPK2, TBC1D21, TEF, TMCC2, TNXB, TRAF3IP2, TSNARE1, VSTM4, VWA7, WDR33, WNT10A, ZC2HC1C, ZFP41, ZIK1, ZNF256, ZNF311, ZNF316, ZPBP2

Column: 13148_2023_1590_MOESM1_ESM.xlsx-S1B_Protein_annotations_for_cau-Unnamed_4
Genes (167): ACP5, ADA2, AKR1C3, AMY2A, AMY2B, ANTKMT, APAF1, APBB2, APOH, ARG2, ART3, ASL, ATF6B, B2M, B3GNT8, BPGM, BPIFB1, BTD, CASP10, CCL11, CCL7, CD163, CD44, CD48, CEACAM8, CEBPA, CELA2A, CHGB, CHIT1, CISD2, CLEC11A, CLIC5, CNTN4, COCH, COL2A1, CPB1, CRISP2, CRTAM, CST8, CTRB1, CXCL11, CYB5R3, DCBLD1, DCLK1, DDX23, DEFA5, DKK2, DMKN, DPEP1, DUSP15, ECM1, ESM1, EXOSC1, F13B, FCER2, FCGR2A, FCGR3B, FOLR2, FTH1, FTL, GAGE2D, GCK, GDF11, GH1, GIP, GP1BA, GRID2, GZMA, GZMK, HAMP, HCN1, HMOX1, HNF4A, HP, HPX, HS3ST4, ICAM5, IGF1, IGLL1, IL2RB, IL5RA, IL6R, IMPDH1, ISG15, ITCH, ITGA2B, KIT, KLKB1, L1CAM, LARGE1, LBP, LCN2, LEFTY2, LIFR, LTA, LTA4H, LY9, LYSMD4, LYZ, MICA, MLN, MMP3, MPL, MTMR6, MUL1, MX1, NANP, NCALD, NEURL1, NOG, NPTX1, NRP2, NTS, OLFM1, OMG, PAPOLG, PAPPA, PARVA, PCLAF, PELO, PEX26, PLTP, PLXNA1, PLXNA4, POLR2J, POSTN, PRG2, PRG3, PROC, PRSS27, PRSS57, PSG11, PTH2, PTN, QPCT, RASA1, REG3G, RELL1, RGMA, RHOG, RHPN2, RNASET2, SCARF2, SCIN, SCP2D1, SELENOH, SELL, SEMG1, SERPINA1, SERPINA12, SERPINE2, SERPINF2, SFTA2, SLAMF7, SOS1, SPA17, SUMF1, SVEP1, TCL1A, TFF3, TINF2, TMEFF1, TNFRSF17, TNFRSF21, TRAT1, TXNDC11, UNC5B

Column: 13148_2023_1590_MOESM4_ESM.xlsx-S4A_CpGs_common_to_FA_and_TL-Unnamed_1
Caption: a potential therapeutic target for the enhancement of the regenerative capacity in old subjects [**4**]  Additional file 4. Table S4A: Common CpGs causal to facial aging FA and telomere length TL, Table S4B: Enrichment Analysis of common CpGs causal to FA and TL, Table S4C: GO enrichment analysis of causal CpGs from the 'consistent' group: e.g. shorter telomeres accelerated aging, Table S4D: GO enrichment analysis of causal CpGs from the 'reverse' group: e.g. longer telomeres accelerated aging
Genes (185): AARS1, ABHD16B, ADAMTS7, AGBL2, AKT3, ALG12, ANKDD1A, ANKS3, AP4B1, ARID4B, ARMH3, ATF6B, ATP6V1G2, BCL2L11, BCS1L, BRD1, C6orf15, CAMTA1, CBX5, CCDC88C, CELF1, CFB, CHCHD4, CLEC18A, COG4, COPZ1, COX5A, CUX1, CWH43, CYP1A2, DAG1, DDX19A, DDX39B, DNAH2, DNAJC11, DNAJC8, DOCK3, DOCK8, DPF3, DUSP22, EHMT2, EML4, ERI3, ERMP1, EXT1, FBRSL1, FBXL20, FJX1, FLOT1, FRYL, GATAD2B, GLP2R, GPC1, GRPEL1, HLA-A, HLA-B, HLA-C, HLA-DQB1, HLA-DRB5, HLA-G, HSPA4, HYKK, IFT140, IFT52, IL20RB, IL32, IL34, IP6K2, IREB2, ITPRIP, KCTD19, KIT, KITLG, KLHL21, LCORL, LMAN1L, LMLN, LPCAT1, LRFN2, LTA, MACROD1, MAP3K1, MCPH1, MEGF8, MICB, MMP24, MPI, MRPL36, MUC8, MYPOP, NANOS2, NCR3, NDUFA7, NDUFS6, NEIL2, NFIC, NFKBIL1, NIP7, NOA1, NOTCH4, NPIPB6, NUP210L, ODF4, OGA, OLFML3, OR2J2, PELI2, PIK3R1, PIWIL2, POLR3D, POMZP3, POU2AF3, POU5F1, PPL, PPP1CB, PPP2R1B, PPP4R2, PPP4R3A, PRDM5, PRMT7, PROB1, PRRT1, PSORS1C1, PTGS2, PTPRJ, PYGO1, RAPSN, RBM26, REST, RFX7, RIN1, SAE1, SBK1, SENP7, SF3B3, SIDT2, SLAIN2, SLC10A4, SLC22A5, SLC44A4, SLC4A1, SLC5A11, SLC6A3, SMIM22, SPATA18, SPDYA, STAC2, STK36, STN1, SWAP70, THAP3, TMEM204, TMEM91, TNRC6A, TNXB, TOM1, TPM3, TRADD, TRAIP, TRIM31, TRIM39-RPP21, TSBP1, TTLL4, UBA7, UBTF, ULK1, USF3, USP4, VIL1, WHR1, WWP2, XPO7, ZAR1, ZBED4, ZBTB16, ZBTB46, ZC3H8, ZFP36L1, ZNF142, ZNF19, ZNF311, ZNF518B, ZNF676, ZP3, ZSCAN10

Column: 13148_2023_1590_MOESM4_ESM.xlsx-S4A_CpGs_common_to_FA_and_TL-Unnamed_9
Genes (220): AARS1, ABHD16B, ACOXL, ANKDD1A, ANKRD13B, ANKS3, ASB16, ATF6B, B9D2, BAG6, BBX, BCL2L15, BCL9L, BRD1, C10orf67, CAMTA1, CCDC12, CCDC88C, CCHCR1, CDH22, CDK12, CELF1, CFD, CLEC18A, CLIC1, CLNK, CNFN, CNOT9, COPZ1, COX7A2L, CRELD2, CSK, CUX1, CWH43, CXCR5, CYB5D1, CYP1A1, CYP27A1, DAG1, DAXX, DDAH2, DDR1, DDX39B, DENND4B, DGKI, DIABLO, DMTN, DNAJC11, DOK2, DPF3, DUSP22, EML4, ERI3, ERMP1, ESRRA, EXT1, FAM107A, FAM219B, FBRSL1, FCGBP, FGF17, FJX1, FLOT1, GALNT13, GALNT18, GDF5, GGPS1, GLP2R, GNL1, GPC1, GPSM3, GPX1, HLA-DMA, HLA-G, HMGXB4, HSD17B12, HSD17B13, HSPA4, IFT52, IL34, INKA1, IREB2, ITPRIP, KCNE1, KCNIP2, KIT, KLHL21, LCORL, LMAN2, LRFN2, LTA, LTB, MAD2L1BP, MAP3K1, MCPH1, MDC1, MED1, MEGF8, MMP17, MMP24, MPIG6B, MPO, MUC8, MYPOP, MZB1, NAA50, NANOS2, NCKIPSD, NDUFA7, NDUFS6, NEIL2, NFE2, NFIC, NOTCH4, OLFML3, PBX2, PCBP4, PELI2, PHYHIP, PIWIL2, POLR1H, POMZP3, POU2AF1, PPL, PPP1CB, PPP1R18, PPP2R1B, PPP4R2, PPP4R3A, PPT2, PRDM5, PRKAB2, PRMT7, PROB1, PRRT1, PRTG, PSMA4, PSORS1C1, PTGS2, PTPRJ, RAPSN, RASSF5, RBM26, REST, RIN1, RNF222, RPP21, RXRB, RYR1, SBK1, SCN2B, SDCCAG8, SENP7, SF3B3, SH3PXD2A, SLC10A4, SLC22A5, SLC23A1, SLC35G2, SLC39A1, SLC44A4, SLC5A11, SLC6A3, SMIM22, SMPD3, SPATA18, SPNS1, SSC4D, ST3GAL2, STK36, SWAP70, TADA2B, TAGLN, TBC1D21, TELO2, TERF2, TEX9, THAP3, TMEM204, TMEM88, TNXB, TP73, TPM3, TRAF3IP2, TRIM15, TRIM26, TRIM39-RPP21, TRMT61B, TSBP1, TTLL4, TUBB, UBTF, UPK3B, VARS1, VARS2, VWA7, WWP2, XPO7, YBX1, ZAR1, ZBED4, ZBTB12, ZBTB16, ZBTB46, ZC3H4, ZC3H8, ZDHHC1, ZFP30, ZFP36L1, ZIK1, ZNF154, ZNF23, ZNF256, ZNF274, ZNF311, ZNF549, ZNF551, ZNF814, ZSCAN10, ZSCAN18
